Gene lists read by software from the paper's tables and supplementary files (Rummagene). Names were converted to human gene symbols, whatever the organism studied; row order is not kept.

Genes (249): BRIP1 UBE2C ANP32E TIPE1 CCDC85C FBXL20 TUBA1C TACO1 CEP55 CCNB1 MIS18BP1 PPM1B MXD3 H1-10 CNOT1 ARHGAP11B CKAP2 TPX2 PTGR3 NAV2 TNK2 LGALS3 EIF3B PI4K2A WBP1 ODF2 SNX5 JPT1 MTCL2 CDC25B SFPQ APOLD1 DNAJB14 MED27 CALM2 DEPDC1 NCAPD2 SACK1D METTL15 ARL6IP1 TGIF1 AIMP2 SPAG5 PHF19 CFAP161 TATDN1 HYLS1 TXNIP PXDNL TAF8 ZNF529 TUBB4B ASPH KIF18B KIF18A CNTRL GAS2L3 AURKB CIT PIMREG MAFK ENC1 DHRS7B LGALS1 PGP KIF20B KNSTRN TROAP PTMS NFYB MTMR14 METTL13 PLK1 FZR1 CFAP46 CPPED1 UBE2S PTTG1 NEK2 RFWD3 MAD2L1BP FAM110A FAM53C TRIM59 SKA2 H2AX TTF2 RAP2A PIF1 PIM3 KIF24 COX8A MZT1 UBALD2 FLRT2 STK17B PRC1 CDC20 H2AZ1 RHOQ UBXN11 FNBP4 GPSM2 DCLRE1C TMPO CDK19 PLA2G15 CCNA2 TMBIM6 KPNB1 PDK2 SUN2 GTF3C5 AURKA KIF20A SRSF5 SEMA4B ECT2 PPP1R10 NLGN1 IER5L CACUL1 BTN2A1 SPTB MAFB NCAPH ASPM SGO1 GBA1 BAALC RACGAP1 SS18 HNRNPA2B1 DTYMK CENPA PARPBP ARL4A ZBTB5 CENPF COL22A1 SNTB1 MKI67 SMAD6 ZMYND8 PAK4 LBR CEP192 KIF23 DYNLL1 KPNA2 TUBB2A ESPL1 ZNF507 LSM5 SF3B3 NEURL1B REEP4 RRM2 PTPRJ CDKN2D ARHGAP11A CDCA8 PCNT ZNF19 LMNB2 IP6K2 WEE1 MIDEAS FAM111A NUF2 SMAD3 UCP2 HP1BP3 NUCKS1 DLGAP5 CKAP2L PIM1 CHEK2 KBTBD2 RCCD1 ARHGAP24 ATAD2 TTK TMEM129 KDM4A EMC9 RND1 TAF5 KRAS TSPYL2 SNIP1 FSTL1 WARS2 GNA12 OSER1 CCNB2 CKAP5 SPC25 USP19 USP13 EIF2AK3 CDKN3 RBBP5 CCNG2 CDK1 NUSAP1 CCNF INCENP RNF26 SVIL DYNLL2 WDPCP ZNF165 CNIH4 CDCA2 NUP98 LMNB1 SCLT1 AP1G1 KIF2C FBXO5 ARF6 HJURP ELMO1 KIF14 SETD6 DEPDC1B GRK6 QSER1 HMMR MEDAG DZIP3 ZNF785 HSPA13 KIF11 HMGB2 KIFC1 STK17A PKD1 POLG RNFT2 RAB8A ASXL1 H2AC11 STK11 TOP2A KLHDC4 ATF7IP FKBP2
Column: NIHMS973253-supplement-4.xlsx-Sheet1-Unnamed_18
Caption: in the CIN70 list generated by independent methodology in multiple tumor types (Figure 3A; **Table S3**)

Genes (37): UBE2C MTBP CDK1 CCNB2 BIRC5 FOXM1 DEPDC1 POLQ NUF2 HASPIN KIF20A CENPE ESPL1 PRC1 TPI1 RACGAP1 DIAPH3 HJURP PIMREG E2F1 ORC6 UBE2S CENPA DONSON PLK1 STMN1 NEK2 KIF2C ATAD2 KIF14 TPX2 PTTG2 CCNA2 SKA1 AURKB SPC25 KIF4B
Column: NIHMS973253-supplement-4.xlsx-Sheet1-Overlap_of_BrCIN100_and_MYB2L_E2F1_and_FoxM1_ChIP_Seq_datasets
Caption: in the CIN70 list generated by independent methodology in multiple tumor types (Figure 3A; **Table S3**)

Genes (34): SACK1D HJURP CDCA8 SGO1 AURKA KIF20A ASPM NCAPH KIF14 PTTG1 CDK1 PIMREG ESPL1 UBE2C DEPDC1B PRC1 CDC20 ATAD2 NUF2 PLK1 KIF2C TPX2 AURKB UBE2S CCNA2 RACGAP1 CCNB2 CEP55 TROAP CENPA NEK2 DEPDC1 TTK SPC25
Column: NIHMS973253-supplement-4.xlsx-Sheet1-Overlap_of_FoxM1_and_BrCIN100
Caption: in the CIN70 list generated by independent methodology in multiple tumor types (Figure 3A; **Table S3**)

Genes (48): PLK1 NDC80 TRIP13 RACGAP1 CDCA3 CCNA2 AURKA ATAD2 ATAD5 ANLN CDC25C MTFR2 KIF4A NEK2 DEPDC1 SACK1D CDK1 UBE2T HJURP TICRR CENPO STIL CENPW KIF20A PIMREG UBE2S SPC25 NUF2 PTTG1 EXO1 CDC20 PRC1 UBE2C TTK SLC7A5 ASPM BUB1 TPX2 CDCA8 CCNB2 ESPL1 RAD51AP1 CENPA AURKB GTSE1 KIF14 KIF2C CKS1B
Column: NIHMS973253-supplement-4.xlsx-Sheet1-Overlap_of_MYBL2_and_BrCIN100
Caption: in the CIN70 list generated by independent methodology in multiple tumor types (Figure 3A; **Table S3**)

Genes (71): NUF2 CEP55 E2F7 CLSPN CDCA5 KIF4A SLC7A5 TPX2 MCM2 ATAD2 CCNB2 CHEK1 CDK1 CCNA2 UBE2C EXO1 CENPN TICRR STIL HJURP DSCC1 CENPW CDC25A RACGAP1 TCF19 E2F8 PLK1 ESPL1 ATAD5 DEPDC1B KIF20A MCM7 BLM PRC1 KIFC1 CDC45 RAD54L PIMREG NCAPH RFC4 CKS1B DEPDC1 DLGAP5 SGO1 GMPS NDC80 CDT1 MYBL2 AGO2 MCM10 KIF14 SPC25 MCM4 GINS1 UBE2T CDC25C CENPI GMNN FEN1 MELK CENPO KIF2C TRIP13 RBL1 AURKB UBE2S RAD51AP1 CENPA NEK2 TROAP FANCA
Column: NIHMS973253-supplement-4.xlsx-Sheet1-Overlap_of_E2F1_and_BrCIN100
Caption: in the CIN70 list generated by independent methodology in multiple tumor types (Figure 3A; **Table S3**)

Genes (34): CCNA2 CENPA CENPW ESPL1 CDK1 STIL CENPO UBE2S CCNB2 ATAD5 CDC25C AURKB RACGAP1 DEPDC1 UBE2T EXO1 SLC7A5 ATAD2 TRIP13 PIMREG PLK1 UBE2C KIF2C SPC25 TICRR HJURP NEK2 KIF20A RAD51AP1 KIF14 PRC1 TPX2 NDC80 NUF2
Column: NIHMS973253-supplement-4.xlsx-Sheet1-Overlap_of_E2F1_MYB2L_and_CIN100
Caption: in the CIN70 list generated by independent methodology in multiple tumor types (Figure 3A; **Table S3**)

Paper: PMC5997284 (part 3 of 3)
